Source: Rummagene, which extracts columns of genes from supplementary tables. Genes are given as human symbols even where the study used another organism, and not in the table's order.

Genes (128): AAMP, ADAM10, AIMP1, ALCAM, ANXA5, APOD, ATP5F1B, ATP6AP2, BSG, BST2, BTLA, CAST, CCR2, CCR5, CD164, CD200R1, CD2AP, CD2BP2, CD33, CD37, CD40, CD47, CD48, CD53, CD69, CD7, CD79B, CD82, CD8A, CLEC2D, CLIC4, CLPTM1, CMTM3, CMTM6, CMTM7, CNP, CORO1A, CSF1R, CTSB, CTSD, CX3CR1, CXCR4, DDR1, EBAG9, ECE1, ERP29, EZR, FCER1G, FCGR2B, FERMT3, FURIN, GOLPH3, HMGB1, HNRNPU, HRH1, HSP90AA1, HSPA8, HSPA9, ICOSLG, IFITM1, IFNAR1, IGSF8, IL10RA, IL13RA1, IL17RA, IL2RG, IL6R, IRAK2, ITGAL, ITGAX, ITGB1, ITGB2, ITGB7, KLRD1, L1CAM, LAG3, LAMP1, LAMP2, LAP3, LDLR, LGALS1, LRP1, LRP6, LRPAP1, LSM1, LY6E, LY6S, LY9, M6PR, MSN, MYO9B, NCKAP1L, NCOR2, NOTCH2, NR3C1, NR4A2, NRP1, P4HB, PDIA4, PECAM1, PGP, PGRMC1, PSEN1, PSTPIP1, PTPN11, PTPRCAP, PTPRJ, PTPRO, RALA, RAMP1, RPL13A, SCARB1, SCARB2, SELL, SELPLG, SEMA4D, SLC3A2, SMPD1, SPN, STK10, SYK, SYNJ2BP, TFRC, TNFRSF13B, TNFRSF18, TNFSF9, TNIP1, TRPV2
Column: 41590_2024_1745_MOESM3_ESM.xlsx-cluster_0_singleton_positive_ma-gene_1

Genes (102): ABCG1, ACVRL1, AIMP1, ANXA5, APP, ATP5F1B, BMPR2, CAP1, CAST, CCND2, CCR1, CCR2, CD14, CD2BP2, CD40, CD44, CD47, CD48, CD52, CD53, CD68, CD69, CD7, CD79B, CD83, CD9, CMTM3, CMTM7, CORO1A, CSF1R, CTSL, CX3CR1, CXCR4, DPP4, EBAG9, EPS8, EZR, FCER1G, FCGR2B, FLT3, FN1, HRH1, HSP90AA1, HSP90AB1, HSPA5, HSPA8, IFITM1, IFITM3, IFNGR1, IL10RA, IL13RA1, IL17RA, IL1R2, IL2RG, ITGA4, ITGB2, ITGB7, KLRD1, KLRK1, L1CAM, LAMP1, LAMP2, LAP3, LDLR, LGALS1, LRP6, LTB, MSN, MYO9B, NFAM1, NRP1, P4HB, PDE4B, PECAM1, PGP, PGRMC1, PLAUR, PLXNC1, PSEN1, PSTPIP1, PTPRC, PTPRO, RAC1, RAMP1, RC3H2, RPL13A, SELPLG, SEMA4D, SLAMF7, SULF2, SYK, SYNJ2BP, TFRC, TGFB1, TGFBR2, THBD, TLN1, TLR2, TMEM123, TNFRSF1A, TNFSF9, TRPV2
Column: 41590_2024_1745_MOESM3_ESM.xlsx-cluster_1_singleton_positive_ma-gene_1

Genes (156): AAMP, ABCG1, ADAM10, ADAM17, AIMP1, ALCAM, ANXA5, APP, ATP5F1B, ATP5IF1, ATP6AP2, B2M, BMPR2, BST2, BTLA, C1QBP, CALR, CCR1, CCR2, CCR5, CD14, CD164, CD200R1, CD24, CD244, CD274, CD2AP, CD2BP2, CD33, CD37, CD40, CD47, CD48, CD53, CD68, CD69, CD7, CD74, CD79B, CD86, CD8A, CIITA, CLEC2D, CLIC4, CLPTM1, CMTM3, CMTM6, CR1L, CSF1R, CTSB, CTSD, CTSL, CX3CR1, CXCR4, DDR1, DPP4, EBAG9, ECE1, ERP29, FCER1G, FERMT3, FLT3, GDI2, GOLPH3, GPR65, HCST, HMGB1, HNRNPU, HSP90AA1, HSP90AB1, HSPA5, HSPD1, ICAM1, IFITM1, IFITM3, IFNGR1, IL17RA, IL2RG, IL6ST, IRAK2, ITGA4, ITGAL, ITGAX, KIT, KLRD1, KLRK1, L1CAM, LAG3, LAMP1, LAMP2, LAP3, LRP1, LRP6, LSM1, LTB, LY6E, LY6S, LY9, LYST, M6PR, MIF, MSN, MYO9B, NCKAP1L, NCOR2, NFAM1, NOTCH2, NR3C1, NRP1, P4HB, PDE4B, PDIA3, PEBP1, PECAM1, PGRMC1, PLXNC1, PSEN1, PTPN11, PTPRC, PTPRCAP, PTPRJ, PVR, RAC1, RALA, RAMP1, RC3H2, REEP4, ROCK1, RPL13A, RPS19, RPS6KB1, SCARB1, SCARB2, SIVA1, SLAMF7, SLC3A2, SLC44A1, SP1, SPN, STK10, STX4, SULF2, SYK, SYNJ2BP, TFRC, TGFB1, TGFBR2, TLN1, TMEM123, TMX3, TNFRSF13B, TNFRSF18, TNFSF9, TRAF3, TRPV2, USP14
Column: 41590_2024_1745_MOESM3_ESM.xlsx-cluster_2_singleton_positive_ma-gene_1

Genes (111): AAMP, ABCG1, ACVRL1, ADAM17, ADAM8, AIMP1, APP, ATP5F1B, ATP5IF1, B2M, B4GALT1, BMPR2, BTLA, C1QBP, CALR, CAP1, CAST, CCR2, CCR5, CD24, CD2AP, CD36, CD37, CD44, CD52, CD53, CD68, CD74, CD80, CD81, CD82, CD83, CD86, CD8A, CD9, CIITA, CLPTM1, CMTM7, CORO1A, CXCR4, DPP4, ERP29, EZR, FURIN, GDI2, GOLPH3, GPR65, HAVCR2, HCST, HMGB1, HNRNPU, HSP90AA1, HSP90AB1, HSPA5, HSPA8, HSPD1, ICAM1, IDE, IFNGR1, IL10RA, ITGA4, ITGAL, ITGB7, KIT, KLRK1, LDLR, LRP6, LY6E, LYST, M6PR, MIF, MYO9B, NCKAP1L, NOTCH2, NR3C1, NR4A2, OLFM1, P4HB, PDE4B, PDIA3, PDIA4, PDLIM2, PEBP1, PECAM1, PGP, PGRMC1, PLXNC1, PTPRC, PTPRJ, RAC1, RALA, RAMP1, RC3H2, ROCK1, RPL13A, RPS19, RPS6KB1, SBDS, SELL, SELPLG, SIVA1, SLAMF7, SLC3A2, STX2, SYNJ2BP, TFRC, TLN1, TLR3, TNFRSF18, TRPV2, XPOT
Column: 41590_2024_1745_MOESM3_ESM.xlsx-cluster_3_singleton_positive_ma-gene_1

Genes (77): AAMP, ACVRL1, AIMP1, ANPEP, ATP5F1B, ATP5IF1, BSG, BTLA, C1QBP, CALR, CAP1, CD22, CD24, CD52, CD53, CD68, CD74, CD80, CD81, CD82, CD83, CD86, CD8A, CD9, CEP290, CIITA, CLIC4, CMTM7, CORO1A, CXCR4, ECE1, ERP29, EZR, FLT3, GDI2, GPR65, HAVCR2, HMGB1, HMMR, HNRNPU, HSP90AA1, HSP90AB1, HSPA5, HSPA8, HSPA9, HSPD1, IFNGR1, IL12RB2, ITGA4, ITGB7, KIT, KLRK1, LSM1, LY6E, M6PR, MIF, NR4A2, OLFM1, P4HB, PDIA3, PDIA4, PEBP1, PGP, POLR1G, PSEN2, PTPRCAP, RAC1, RALA, ROCK1, RPL13A, RPS19, RPS6KB1, SELPLG, SIVA1, TLN1, TLR3, USP14
Column: 41590_2024_1745_MOESM3_ESM.xlsx-cluster_6_singleton_positive_ma-gene_1

Genes (15): ANXA5, CCRL2, CD69, CD83, ICAM1, IFITM3, IL10RA, ITGB2, KLRD1, LDLR, PDE4B, PLAUR, TLR2, TNF, TNFSF9
Column: 41590_2024_1745_MOESM3_ESM.xlsx-cluster_7_singleton_positive_ma-gene_1

Genes (6): BTLA, CADM1, CLEC9A, CXCR3, DPP4, THBD
Column: 41590_2024_1745_MOESM8_ESM.xlsx-Human_signatures-cDC1

Genes (8): CD1C, CEBPB, CEBPD, CLEC10A, FCER1A, FCN1, IL1B, IL1R2
Column: 41590_2024_1745_MOESM8_ESM.xlsx-Human_signatures-cDC2B

Genes (181): ACSM3, ADIPOR2, AFF1, AGFG1, AGPS, AGTPBP1, ANPEP, AREG, ARHGAP26, ASAP1, ASPH, ATP1B3, ATP8B4, ATXN1, AUTS2, AZU1, B2M, BAALC, BATF3, BCL11A, C1orf162, C1orf54, CADM1, CAMK2D, CCNH, CCSER1, CD1C, CD52, CD69, CD74, CD79A, CD83, CD86, CD99, CDK6, CEBPD, CLEC10A, CLEC9A, CLIC2, CLNK, CPNE3, CPVL, CRIP1, CRYBG1, CST3, CTSG, DACH1, DAPP1, DDIT4, DIAPH2, DNASE1L3, DNTT, DSTN, DUSP2, EBF1, EEF1B2, ELANE, ENHO, FCER1A, FCER1G, FNBP1, FNDC3B, FRY, FTH1, GADD45B, GNAQ, GPCPD1, GPR137B, GPR183, GSTP1, HLA-DMA, HLA-DPA1, HLA-DPB1, HLA-DQA1, HLA-DQB1, HLA-DRA, HLA-DRB1, HLA-DRB5, HOPX, ID2, IDO1, IFI30, IGLL1, IGSF6, IL1RAP, IRF8, ITGA4, ITM2C, JAML, JCHAIN, JUNB, KAT2B, LGALS2, LRMDA, LTB, LYST, MAP3K8, MBNL1, MEIS1, MME, MPO, MSI2, MT2A, MYL12A, NCALD, NKAIN2, NR4A3, NUCB2, OGFRL1, P2RY14, PAM, PCDH9, PCNX1, PDE4D, PLCB1, PLEK, PLEKHA5, PPP1R14B, PRLR, PRTN3, PSMB9, PTPN12, RBM47, RETN, RGS1, RGS10, RGS2, RHEX, RNF125, RNF220, RPS26, RTN1, RUNX2, S100A10, S100A12, S100A8, S100A9, SDK2, SGK1, SGMS1, SH3BP4, SHTN1, SIPA1L1, SIPA1L3, SLC11A1, SLC22A15, SLC2A3, SLC38A1, SLC39A11, SLC44A1, SLCO3A1, SMIM24, SNTB1, SNX3, SOX4, SPINK2, SSBP2, STRBP, SYK, TAMALIN, TCF4, TENM4, TEX14, TMSB4X, TNFAIP3, TOB1, TOX, TXNIP, UCP2, UPF2, VAV3, VCAN, VMP1, VOPP1, VPREB1, WDFY4, ZBTB16, ZCCHC7, ZEB1, ZEB2, ZSWIM6
Column: 41590_2024_1745_MOESM9_ESM.xlsx-Figure_8e-Gene

Genes (8): CD14, CD19, CD33, CD34, FUT4, HLA-DRA, IL3RA, PTPRC
Column: 41590_2024_1745_MOESM11_ESM.xlsx-Human-Target

Paper: PMC10907303
